Gene lists read by software from the paper's tables and supplementary files (Rummagene). Names were converted to human gene symbols, whatever the organism studied; row order is not kept.

Genes (2225): AAGAB, AARS1, AATF, ABCA3, ABCA5, ABCD3, ABHD17B, ABHD18, ABHD2, ABI2, ABL2, ACACA, ACADM, ACAP2, ACBD6, ACER2, ACSL3, ACTR2, ACTR3B, ACTR6, ACVR2A, ACYP2, ADAM10, ADAM22, ADAM32, ADAMTS13, ADAMTS17, ADAMTS6, ADARB1, ADCY1, ADD3, ADGRA3, ADGRB3, ADGRL3, ADPGK, AEBP2, AFAP1, AFDN, AFF1, AFF2, AFF3, AFF4, AFG2A, AFG3L2, AFTPH, AGAP1, AGBL3, AGFG1, AGK, AGO4, AGPAT5, AGPS, AGTPBP1, AHI1, AK6, AK9, AKAP10, AKAP11, AKAP12, AKAP6, AKAP7, AKAP9, AKR1A1, AKR1E2, AKT3, ALAS1, ALDH3A2, ALMS1, ALS2, AMD1, AMFR, AMN1, AMOTL1, AMY2B, ANAPC7, ANK1, ANK2, ANK3, ANKAR, ANKH, ANKIB1, ANKRA2, ANKRD12, ANKRD13C, ANKRD17, ANKRD26, ANKRD36, ANKRD36C, ANKRD46, ANKS1B, ANO10, ANO5, ANO6, ANP32B, ANP32E, AOPEP, AP1G1, AP2B1, AP3B1, AP3B2, AP3S1, AP4E1, AP4S1, APAF1, APBB2, APC, APIP, APLF, APOOL, APPBP2, APPL1, AQR, ARAP2, ARB2A, ARCN1, AREL1, ARFGEF1, ARFGEF2, ARFIP1, ARGLU1, ARHGAP10, ARHGAP12, ARHGAP21, ARHGAP26, ARHGAP32, ARHGAP5, ARHGEF10L, ARHGEF12, ARHGEF28, ARHGEF7, ARID1A, ARID1B, ARID2, ARID4A, ARID4B, ARIH1, ARIH2, ARL13B, ARL8B, ARMC2, ARMH3, ARPP21, ARSL, ASAP1, ASCC3, ASH1L, ASH2L, ASNSD1, ASPH, ASPHD1, ASXL1, ASXL3, ATAD1, ATAD2, ATAD2B, ATAD5, ATCAY, ATE1, ATF1, ATF2, ATF6, ATF7IP, ATG2B, ATG4C, ATG5, ATL2, ATM, ATOSA, ATP11B, ATP11C, ATP13A3, ATP23, ATP2B1, ATP2B4, ATP2C1, ATP5F1C, ATP6V0A1, ATP7A, ATP8A1, ATP8B4, ATP9A, ATP9B, ATRNL1, ATRX, ATXN1, ATXN10, ATXN2, ATXN3, ATXN7L1, AURKA, AUTS2, AVL9, AZIN1, BACH1, BANP, BARD1, BAZ1A, BAZ1B, BAZ2B, BBS9, BBX, BCAS3, BCLAF3, BDP1, BFAR, BICD1, BICRAL, BIRC2, BIRC6, BLMH, BLTP1, BLTP3B, BMP2K, BMPR1B, BMPR2, BNC2, BNIP2, BNIP3L, BOD1L1, BPTF, BRAF, BRAP, BRCA1, BRD10, BRINP3, BRIP1, BROX, BRWD1, BRWD3, BTAF1, BTBD10, BTBD7, BTBD8, BTBD9, BUD23, C2CD3, C2CD5, C2orf42, C5orf15, C6orf136, CABYR, CACHD1, CACNA1B, CACNA2D3, CACUL1, CADM1, CAMK4, CAMKMT, CAMLG, CAMSAP1, CAMSAP2, CAMTA1, CANX, CAP2, CAPRIN1, CAPRIN2, CAPS2, CAPZA1, CARF, CARHSP1, CARM1, CARNMT1, CASC3, CASK, CASP8AP2, CATSPERE, CATSPERT, CBFA2T2, CBFB, CBL, CBR4, CBX3, CCAR1, CCDC112, CCDC125, CCDC126, CCDC134, CCDC138, CCDC14, CCDC146, CCDC171, CCDC18, CCDC30, CCDC34, CCDC40, CCDC47, CCDC62, CCDC66, CCDC7, CCDC77, CCDC88A, CCDC9, CCDC90B, CCDC91, CCNB1, CCNY, CCNYL1, CCSER1, CCSER2, CCT2, CCT3, CCT4, CCZ1, CCZ1B, CD163L1, CD2AP, CD46, CD99L2, CDC123, CDC14A, CDC14B, CDC27, CDC42, CDC42BPA, CDC42BPB, CDC73, CDCA7, CDH2, CDK13, CDK14, CDK17, CDK5RAP2, CDK8, CDKAL1, CDKL4, CDON, CDYL, CDYL2, CENPK, CENPS-CORT, CEP112, CEP128, CEP135, CEP162, CEP192, CEP290, CEP295, CEP350, CEP43, CEP57, CEP70, CEP83, CEP85, CEP85L, CEP89, CEP95, CEPT1, CERS6, CFAP210, CFAP97, CFDP1, CFLAR, CGNL1, CHD1, CHD2, CHD6, CHD7, CHD8, CHD9, CHIC1, CHM, CHMP5, CHN1, CHST15, CHSY1, CIRBP, CIZ1, CKAP5, CLASP1, CLASP2, CLEC16A, CLIP1, CLIP2, CLIP4, CLK1, CLNS1A, CLOCK, CLPX, CMPK1, CNKSR2, CNOT1, CNOT10, CNOT11, CNOT2, CNOT4, CNOT6, CNOT6L, CNST, CNTLN, CNTN1, CNTRL, COA1, COCH, COG2, COG3, COG5, COG6, COMMD1, COP1, COPA, CORO1C, COX5A, CPAP, CPEB3, CPLANE1, CPNE1, CPNE3, CPSF2, CPSF6, CRAMP1, CRBN, CREB5, CREBBP, CREBRF, CRKL, CRPPA, CRTC3, CRY2, CSDE1, CSE1L, CSGALNACT2, CSNK1A1, CSNK1G3, CSPP1, CSRNP2, CTBP1, CTBP2, CTC1, CTCF, CTDSPL2, CTIF, CTNNA1, CUL2, CUL3, CUL5, CUX1, CWC22, CWC27, CWF19L2, CYFIP2, CYLD, CYRIB, CYTH1, DAP3, DCAF17, DCAF6, DCAF7, DCBLD2, DCLK1, DCLK2, DCLK3, DCP1A, DCP2, DCTN6, DCUN1D1, DCUN1D4, DDHD1, DDHD2, DDI2, DDX1, DDX10, DDX17, DDX21, DDX50, DDX6, DEGS1, DEK, DENND1A, DENND1B, DENND2A, DENND4A, DENND4C, DENND5B, DENND6A, DEPDC1B, DERL1, DGKB, DGKD, DGKE, DHDDS, DHTKD1, DHX16, DHX29, DHX33, DHX36, DIAPH3, DIP2C, DIS3, DIS3L2, DLAT, DLC1, DLG1, DLGAP5, DMC1, DMD, DMTF1, DMXL2, DNA2, DNAAF11, DNAAF5, DNAH14, DNAI4, DNAJA1, DNAJB12, DNAJC1, DNAJC16, DNAJC2, DNAJC3, DNAJC5, DNAJC6, DNM1L, DNM3, DNMT1, DNTTIP2, DOCK1, DOCK11, DOCK4, DOCK7, DOP1A, DOP1B, DPH7, DPP8, DPY19L1, DPYD, DPYSL2, DPYSL5, DRC8, DROSHA, DST, DTL, DTNA, DTWD2, DUSP16, DYM, DYNC1H1, DYNC1LI1, DYNC2H1, DYNC2I1, DYNC2LI1, DYRK1A, DZIP1, DZIP3, EAF2, ECPAS, ECT2, EDC3, EDEM3, EDIL3, EEA1, EEF1AKMT1, EEFSEC, EFCAB11, EFCAB13, EFL1, EGLN1, EHBP1, EHMT1, EIF2A, EIF2AK1, EIF3A, EIF3B, EIF3D, EIF3H, EIF3J, EIF4B, EIF4G3, EIF5B, ELAVL2, ELF1, ELF2, ELK4, ELMOD2, ELMOD3, ELP2, ELP3, EMB, EMC2, EMILIN2, EML4, EMSY, ENGASE, ENOPH1, ENOX1, EP300, EPB41, EPB41L2, EPB41L4A, EPB41L4B, EPB41L5, EPC2, EPHA5, EPHA6, EPHB4, EPHX2, EPN2, EPRS1, EPS15, EPSTI1, ERBIN, ERC1, ERC2, ERCC4, ERCC6, ERCC6L2, ERGIC1, ERI3, ERICH1, ERMARD, ESCO1, ESYT2, ETFA, ETNK1, ETV6, EVI5, EXOC2, EXOC5, EXOC6, EXOC6B, EXTL3, EYA1, EYA3, EYS, EZH1, EZH2, FAF1, FAIM, FAM114A2, FAM117B, FAM120A, FAM120B, FAM135A, FAM13B, FAM169A, FAM171B, FAM193A, FAM193B, FAM20B, FAM216A, FAM227B, FAM228B, FANCB, FANCC, FANCL, FANCM, FARP2, FARS2, FARSA, FASTKD1, FAT1, FAT3, FBRS, FBXL13, FBXL17, FBXL3, FBXL4, FBXL5, FBXO11, FBXO30, FBXO34, FBXO38, FBXO7, FBXO9, FBXW11, FBXW4, FBXW7, FBXW8, FCHO2, FCHSD2, FER, FGD4, FGD6, FGGY, FHIP2A, FHOD3, FIG4, FIP1L1, FKBP5, FKBP8, FLVCR1, FMN1, FMN2, FMNL2, FNBP1L, FNBP4, FNDC3A, FNDC3B, FOCAD, FOXJ3, FOXK2, FOXN2, FRA10AC1, FRMD4A, FRMPD3, FSD1L, FTO, FUT8, FXR1, FYN, G3BP1, G3BP2, GAB1, GABPB1, GALK2, GAPVD1, GARNL3, GARRE1, GATAD2B, GBF1, GCC2, GCH1, GCN1, GDAP2, GDI2, GFM2, GFPT1, GGA3, GIGYF2, GIN1, GINM1, GIT2, GKAP1, GLCCI1, GLCE, GLE1, GLG1, GLI3, GLIS2, GLIS3, GLS, GMIP, GMPS, GNAI1, GNAO1, GNAQ, GNB1, GNB4, GOLGA1, GOLGA4, GOLGB1, GOLIM4, GOLM1, GOLM2, GOLPH3, GON4L, GOSR1, GPALPP1, GPATCH1, GPATCH2L, GPATCH8, GPBP1, GPBP1L1, GPHN, GPR137B, GPR137C, GPR155, GPR158, GPSM2, GRHPR, GRIK2, GRK3, GRK4, GRM8, GSE1, GSK3B, GSPT1, GTF2F2, GTF2H3, GTF2I, GTF3C3, GUCY1A1, GUCY1A2, HABP4, HACE1, HADHB, HAGH, HAT1, HAUS1, HAUS6, HBS1L, HDAC5, HDAC9, HDGFL3, HECTD1, HECTD2, HECTD4, HECW1, HECW2, HELZ, HERC1, HERC4, HERPUD2, HFM1, HIBADH, HIF1A, HIPK2, HIPK3, HIVEP3, HLTF, HM13, HMBOX1, HMG20A, HMGCL, HMGCLL1, HMGCS1, HNRNPA2B1, HNRNPC, HNRNPLL, HNRNPM, HOMER1, HOOK3, HP1BP3, HPRT1, HPS4, HPS5, HSF5, HSPA4, HSPA9, HTT, HUWE1, HYCC1, HYCC2, IARS1, IBTK, ICA1, ICA1L, ICE2, IDE, IFNAR1, IFNGR2, IFT46, IFT74, IFT81, IGF1R, IGF2BP1, IGF2BP3, IGF2R, IKBKB, ILF2, ILKAP, ILRUN, IMPG2, INO80, INTS2, INTS6, INTS6L, INTS8, INTU, IPO11, IPO7, IPO9, IQGAP1, IRAK3, ISOC1, ITCH, ITFG2, ITGA1, ITGA8, ITGAL, ITGB3BP, ITGB8, ITM2B, ITPKC, ITPR2, ITSN2, JAZF1, JHY, JMJD1C, JPT1, KANSL1, KANSL1L, KAT6A, KAT6B, KATNA1, KATNAL1, KATNAL2, KCMF1, KCNB1, KCNB2, KCNH5, KCNH7, KCNH8, KCNK2, KCNMA1, KCNN2, KCNT2, KCTD3, KDM1A, KDM1B, KDM4B, KDM4C, KDM5A, KDM5B, KDM7A, KDM8, KHDC4, KHDRBS1, KIAA0319L, KIAA1328, KIAA1549, KIAA1958, KIDINS220, KIF15, KIF18A, KIF1B, KIF20B, KIF21A, KIF2A, KIF2C, KIF3A, KIF5B, KIF5C, KIFAP3, KLF12, KLHDC1, KLHDC10, KLHDC4, KLHL2, KLHL24, KLHL5, KLHL7, KLHL8, KMT2A, KMT2C, KMT2E, KMT5B, KNTC1, KPNA3, KPNA5, KPNB1, KRABD5, KTN1, L3MBTL4, LAPTM4B, LARP1B, LARP4, LATS1, LBR, LCA5, LCLAT1, LCOR, LCORL, LDB2, LDLRAD3, LEPROTL1, LIFR, LIG3, LIN28B, LIN54, LIN9, LINS1, LMBR1, LMBR1L, LMBRD1, LMNB1, LMTK2, LNPK, LONP2, LPAR1, LPGAT1, LPIN1, LPP, LPXN, LRBA, LRCH1, LRCH2, LRCH3, LRGUK, LRP6, LRPPRC, LRRC40, LRRC49, LRRC4C, LRWD1, LSM8, LUC7L2, LUC7L3, LYST, LZIC, MACF1, MAGI1, MAGI2, MAGI3, MAGOH, MALT1, MAML2, MAML3, MAN1A2, MAN2A1, MANBA, MAOA, MAP2, MAP2K1, MAP2K4, MAP2K5, MAP3K1, MAP3K13, MAP3K4, MAP3K5, MAP4K3, MAP4K5, MAP7, MAPDA, MAPK1, MAPK4, MAPK6, MAPK8, MAPK9, MAPKAP1, MAPRE2, MAPT, MARCHF6, MARCHF7, MARK1, MARK4, MAST1, MAST3, MBD2, MBD5, MBNL1, MBOAT2, MBTD1, MCCC1, MCF2L2, MCM10, MCM6, MCTP2, MCU, MDGA1, MDM2, MDN1, ME2, MED1, MED12L, MED13, MED13L, MED23, MED4, MEIS3, MELK, MESD, METAP2, METTL3, METTL6, METTL8, MFN1, MFN2, MFSD6, MFSD8, MGA, MGAT5, MIA2, MIB1, MICU1, MID2, MIER1, MIGA1, MIMS1, MINDY3, MIOS, MITD1, MKLN1, MLH3, MLLT10, MMD, MMP16, MMP24, MNAT1, MND1, MNT, MON2, MORC3, MORN2, MPDZ, MPHOSPH9, MPPED2, MPZL1, MRE11, MRPL22, MRPL3, MRPL47, MRPS35, MRRF, MRS2, MRTFA, MSANTD3, MSH2, MSH3, MTA3, MTCL1, MTDH, MTHFD2L, MTMR1, MTMR10, MTMR12, MTMR3, MTMR7, MTNAP1, MTO1, MTOR, MTR, MTREX, MTRF1, MTSS1, MTUS1, MTX2, MVB12B, MYBL1, MYBL2, MYCBP2, MYH10, MYO10, MYO19, MYO5A, MYO9A, MYSM1, MYT1L, N4BP2L2, NAA15, NAA16, NAA25, NAA35, NAB1, NALCN, NAP1L4, NAPB, NAPEPLD, NARF, NARS1, NARS2, NASP, NAV3, NAXD, NBAS, NBEA, NCAM1, NCAM2, NCBP3, NCKAP1, NCOA1, NCOA2, NCOA3, NCOA6, NCOR1, NCOR2, NDFIP1, NDST3, NDUFA10, NDUFB2, NDUFS1, NDUFS4, NECTIN3, NEDD1, NEDD4L, NEIL3, NEK1, NEK4, NEK7, NEK9, NELL2, NEMF, NETO2, NEXMIF, NF1, NFAT5, NFATC3, NFIB, NFKB1, NFX1, NFXL1, NFYB, NHLRC2, NIPBL, NIPSNAP2, NLGN4X, NLK, NMD3, NME7, NMRAL1, NMT1, NNT, NOL10, NOL4, NOLC1, NOM1, NOP58, NOPCHAP1, NOX4, NPAS3, NPAT, NPEPPS, NPHP1, NPHP4, NPLOC4, NPM1, NRCAM, NRDC, NRG1, NRIP1, NRXN1, NRXN2, NSD1, NSD2, NSD3, NSMAF, NSUN2, NSUN6, NT5C3A, NT5C3B, NTNG1, NTRK2, NUB1, NUDC, NUDT9, NUFIP2, NUP107, NUP133, NUP153, NUP205, NUP35, NUP42, NUP43, NUP50, NUP54, NUP98, NVL, OAT, OBSCN, OCRL, ODR4, OGA, OGDH, OGG1, OLA1, OMA1, ORC2, ORC3, ORC4, ORC5, OSBPL9, OTUD4, OTUD7B, OXCT1, OXNAD1, OXSR1, PAFAH1B2, PAIP2, PAK1, PAK1IP1, PAK2, PAK3, PAK5, PALS1, PAN3, PANK3, PAPOLA, PAPOLG, PAPPA2, PAPSS1, PARD3, PARG, PARN, PARP12, PARP8, PATL1, PBX3, PCCA, PCDH7, PCLO, PCM1, PCMT1, PCMTD1, PCNT, PCNX1, PCNX2, PDAP1, PDCD11, PDCD4, PDE10A, PDE3A, PDE3B, PDE4B, PDE4D, PDE8A, PDHX, PDIA3, PDIA4, PDK1, PDLIM5, PDS5A, PDS5B, PDSS2, PDXDC1, PEAK1, PEX1, PEX13, PEX3, PEX6, PFKFB4, PGAP1, PHACTR3, PHACTR4, PHAX, PHC3, PHF12, PHF14, PHF20, PHF20L1, PHF21A, PHF3, PHF7, PHF8, PHIP, PHKB, PHLDB2, PHLPP2, PI4KB, PIAS1, PIAS2, PIBF1, PICALM, PIGK, PIGN, PIK3C2A, PIK3C3, PIK3CA, PIK3R1, PIKFYVE, PIP4K2B, PIP5K1C, PITPNB, PITRM1, PKD2, PKN2, PLCL2, PLEKHA5, PLEKHM1, PLEKHM2, PLEKHM3, PLOD2, PLPBP, PLPP4, PLPPR5, PLXNC1, PMPCB, PMS1, PNISR, PNN, POC1B, PODXL, POGZ, POLA1, POLB, POLD1, POLE2, POLI, POLK, POLN, POLR2A, POLR3A, POLR3C, POLR3G, POMT1, POU2F1, PPA2, PPFIA1, PPHLN1, PPIG, PPIL2, PPIL4, PPIL6, PPIP5K2, PPM1D, PPP1CB, PPP1R12A, PPP1R12B, PPP1R13B, PPP1R21, PPP2CA, PPP2CB, PPP2R2B, PPP2R2D, PPP2R5C, PPP3CA, PPP3CB, PPP3CC, PPP4R1, PPP4R3A, PPP4R3B, PPP6R2, PPP6R3, PPWD1, PRCP, PRDM2, PRDM5, PRELID2, PREPL, PRH1, PRIMPOL, PRKAA1, PRKACB, PRKAG2, PRKCA, PRKCB, PRKCE, PRKD3, PRKDC, PRKRIP1, PRMT2, PRMT5, PROX1, PRPF40A, PRPSAP1, PRPSAP2, PRR11, PRRC2B, PRRC2C, PRRG1, PRSS12, PRUNE1, PRUNE2, PSD2, PSD3, PSEN1, PSMA7, PSMB1, PSMD1, PSMD14, PSMD5, PSME3, PSME3IP1, PSPC1, PTBP2, PTBP3, PTGES3, PTGR1, PTK2, PTN, PTP4A2, PTPDC1, PTPN11, PTPN12, PTPN13, PTPN2, PTPN22, PTPN4, PTPRA, PTPRM, PTTG1IP, PUM1, PUM2, PUS7, PUS7L, PWWP2A, QDPR, QKI, QRICH2, QSER1, QTMAN, R3HDM1, R3HDM2, RAB11FIP1, RAB18, RAB1A, RAB21, RAB23, RAB27A, RAB2A, RAB3IP, RAB5A, RAB6A, RAB7A, RABEP1, RABGAP1, RACGAP1, RAD18, RAD23B, RAD51C, RALBP1, RALGAPA1, RALGAPB, RALGPS1, RALY, RANBP17, RANBP2, RANBP9, RAPGEF5, RARS1, RASA1, RASA2, RAVER2, RB1, RB1CC1, RBBP8, RBFOX1, RBL1, RBL2, RBM23, RBM26, RBM28, RBM33, RBM39, RBM41, RBM45, RBM5, RBM6, RBMS3, RC3H1, RC3H2, RCAN3, RCL1, RDH11, RDX, REEP3, REL, RELCH, RELL1, REPS1, REPS2, RERE, RESF1, REV1, REV3L, REXO4, RFC1, RFC2, RFC5, RFX7, RGS22, RGS5, RGS7, RHBDD1, RHEB, RHOBTB3, RHOQ, RHOT1, RIC3, RIC8B, RICTOR, RILPL1, RIMBP2, RIMKLB, RIMS1, RIMS2, RIPK1, RLF, RMDN2, RMDN3, RMND5A, RNASEH2B, RNF10, RNF111, RNF115, RNF13, RNF130, RNF138, RNF144A, RNF149, RNF150, RNF168, RNF169, RNF170, RNF19A, RNF19B, RNF2, RNF214, RNF216, RNF24, RNF34, RNF38, RNGTT, RNMT, RNPEP, RO60, ROBO1, ROCK1, ROR1, RPA1, RPAP2, RPH3AL, RPRD1A, RPRD1B, RPRD2, RPS6KA3, RPS6KA5, RPS6KA6, RPS6KB1, RPS6KC1, RPTOR, RRAGD, RREB1, RSBN1L, RSF1, RSL1D1, RSRC1, RSRC2, RSU1, RTN3, RTN4, RUFY2, RUFY3, RUNX1, RUNX1T1, RUSC2, RYK, SAAL1, SACS, SAFB, SAFB2, SAMD4A, SAMHD1, SANBR, SAP130, SATB1, SBDS, SBF2, SBNO1, SCAF11, SCAF4, SCAF8, SCAMP1, SCAP, SCAPER, SCCPDH, SCFD1, SCLT1, SCMH1, SCN7A, SCN8A, SCN9A, SCNM1, SCYL2, SDAD1, SDCCAG8, SDF4, SDK1, SEC11A, SEC22A, SEC23IP, SEC24A, SEC24B, SEC31A, SEC62, SEC63, SECISBP2L, SELENOI, SEMA3C, SEMA3D, SEMA4B, SENP1, SENP2, SENP6, SEPSECS, SERGEF, SETBP1, SETD2, SETD3, SETD5, SETDB2, SF3B1, SF3B3, SFMBT2, SFPQ, SGCE, SGIP1, SGMS1, SGPL1, SGTB, SH3GLB1, SH3RF1, SHKBP1, SHLD2, SHOC2, SHPRH, SHQ1, SIMC1, SIN3A, SIPA1L1, SIPA1L2, SIPA1L3, SIRT5, SKA3, SKIL, SLAIN1, SLAIN2, SLC12A2, SLC15A4, SLC16A10, SLC18A2, SLC25A16, SLC25A24, SLC25A26, SLC2A13, SLC30A6, SLC30A7, SLC30A9, SLC33A1, SLC35D2, SLC35F5, SLC37A3, SLC38A1, SLC38A6, SLC38A9, SLC39A10, SLC39A6, SLC39A8, SLC41A2, SLC45A4, SLC4A7, SLC60A2, SLC6A2, SLC8A1, SLC8A3, SLC9D1, SLCO5A1, SLF1, SLF2, SLIT2, SLIT3, SLK, SLMAP, SLTM, SLX4IP, SMAD2, SMAD4, SMAD5, SMAP1, SMARCA1, SMARCA5, SMARCAD1, SMARCC1, SMARCC2, SMARCD1, SMC1A, SMC3, SMC4, SMC6, SMCHD1, SMG1, SMURF2, SMYD3, SNAP91, SND1, SNRK, SNRNP48, SNX1, SNX11, SNX13, SNX14, SNX2, SNX25, SNX27, SNX5, SNX6, SOAT1, SOBP, SOCS7, SORBS1, SORBS2, SORCS1, SOS1, SOS2, SOX6, SP100, SP140L, SP2, SP3, SPAG16, SPAG9, SPAST, SPATA6, SPATA7, SPATS2, SPATS2L, SPECC1, SPEN, SPG11, SPG21, SPIDR, SPIRE1, SPPL2A, SPPL3, SQLE, SRBD1, SRFBP1, SRP72, SRPK1, SRPK2, SRRM1, SRSF4, SS18, SSBP2, SSH2, SSR1, SSX2IP, ST3GAL3, ST3GAL6, ST7L, STAG1, STAM, STAM2, STAMBPL1, STAU1, STAU2, STIL, STK3, STK33, STK38, STK39, STK40, STMN2, STOX2, STRBP, STRN, STRN3, STT3B, STX12, STX6, STXBP4, STXBP5, STXBP5L, SUCLG2, SUCO, SUGT1, SUMF1, SUN1, SUPT16H, SUPT20H, SUSD1, SUV39H2, SUZ12, SWT1, SYF2, SYN3, SYNCRIP, SYNE1, SYNE2, SYNJ1, SYNRG, SYT1, SYT14, SYT16, SYTL4, TAB2, TACC1, TADA2A, TAF2, TAMM41, TANC2, TANGO6, TANK, TAOK1, TARS2, TARS3, TASOR, TASP1, TAX1BP1, TBC1D1, TBC1D12, TBC1D14, TBC1D19, TBC1D23, TBC1D30, TBC1D31, TBC1D32, TBC1D5, TBCD, TBCE, TBCEL, TBCK, TBK1, TBPL1, TCEANC, TCF12, TCF20, TCF4, TCTN1, TDG, TDRD3, TEAD1, TENM3, TENT2, TERF2, TET1, TET2, TEX10, TEX2, TEX9, TFAP4, TFDP2, TFEC, TGS1, THADA, THOC2, THSD1, TIA1, TIAM1, TIMM23, TIMMDC1, TJP1, TLE4, TLK1, TLN2, TM9SF2, TM9SF3, TMCC1, TMED2, TMEM106B, TMEM116, TMEM131, TMEM132C, TMEM132D, TMEM135, TMEM138, TMEM165, TMEM181, TMEM192, TMEM209, TMEM245, TMEM38B, TMEM50A, TMEM59, TMEM67, TMEM87A, TMOD2, TMOD3, TMPO, TMTC1, TMTC2, TMTC3, TNFRSF21, TNIK, TNKS2, TNPO1, TNPO3, TNRC6A, TNRC6C, TNXB, TOGARAM1, TOM1L1, TOP1, TOP2A, TOP6BL, TOPBP1, TOX, TOX2, TP53BP1, TP53BP2, TPCN1, TPM3, TPP2, TPST1, TRA2A, TRA2B, TRAF5, TRAM1, TRAPPC6B, TRAPPC8, TRAPPC9, TRDMT1, TRERF1, TRIM2, TRIM24, TRIM33, TRIM35, TRIM36, TRIM37, TRIO, TRIP11, TRIP12, TRIT1, TRMT61B, TRNT1, TRPC1, TRPM7, TRRAP, TRUB1, TSG101, TSHZ2, TSN, TTBK2, TTC1, TTC13, TTC19, TTC28, TTC3, TTC39C, TTC7A, TTC8, TTL, TTLL11, TTLL5, TTLL7, TUBGCP3, TUBGCP5, TULP4, TUSC3, TUT4, TUT7, TXLNG, TXNDC16, TXNL4B, TYW1B, UBA2, UBAC2, UBAP2, UBAP2L, UBE2D2, UBE2G1, UBE2K, UBE2Q2, UBE2R2, UBE2V2, UBE3A, UBE3C, UBE3D, UBE4B, UBN2, UBQLN1, UBR1, UBR2, UBR3, UBR5, UBXN2A, UBXN4, UBXN7, UGGT1, UGGT2, UGP2, UHRF2, UIMC1, UNC13B, UNC79, UNC80, UNK, UPF2, UQCC1, UQCRC2, URI1, USP1, USP10, USP13, USP14, USP22, USP24, USP25, USP30, USP31, USP32, USP33, USP34, USP42, USP45, USP48, USP54, USP7, USP8, USPL1, UTP18, UTP4, UTRN, UXS1, VAMP3, VAPA, VAPB, VCAN, VDAC3, VEZT, VIRMA, VMP1, VPS13A, VPS13B, VPS13C, VPS13D, VPS35, VPS35L, VPS36, VPS37A, VPS50, VPS54, VRK1, VRK2, VTI1A, VWA8, WAC, WAPL, WASHC3, WDFY3, WDHD1, WDPCP, WDR1, WDR17, WDR20, WDR33, WDR37, WDR41, WDR43, WDR44, WDR7, WNK1, WSB1, WWC3, XPNPEP3, XPO1, XPO6, XPO7, XRCC5, XRN1, XRN2, XYLT1, YAF2, YEATS2, YME1L1, YPEL2, YTHDC2, YTHDF2, YTHDF3, YWHAE, YY1AP1, ZBTB1, ZBTB10, ZBTB11, ZBTB35, ZBTB41, ZBTB44, ZBTB46, ZC2HC1A, ZC3H12C, ZC3H13, ZC3H14, ZC3H18, ZC3H6, ZC3H7A, ZC3H7B, ZC3HC1, ZCCHC17, ZCCHC2, ZCCHC4, ZCCHC7, ZCRB1, ZDBF2, ZDHHC17, ZDHHC20, ZDHHC21, ZEB1, ZFAND4, ZFAND6, ZFAT, ZFC3H1, ZFHX3, ZFHX4, ZFPM2, ZFR, ZFX, ZFYVE16, ZFYVE26, ZFYVE27, ZFYVE9, ZGRF1, ZHX3, ZKSCAN1, ZMPSTE24, ZMYM2, ZMYM4, ZMYM5, ZMYND11, ZMYND8, ZNF124, ZNF133, ZNF148, ZNF207, ZNF208, ZNF236, ZNF250, ZNF254, ZNF257, ZNF277, ZNF292, ZNF33B, ZNF346, ZNF362, ZNF398, ZNF407, ZNF418, ZNF420, ZNF423, ZNF430, ZNF44, ZNF451, ZNF462, ZNF483, ZNF493, ZNF506, ZNF525, ZNF528, ZNF532, ZNF544, ZNF562, ZNF566, ZNF577, ZNF585B, ZNF608, ZNF609, ZNF638, ZNF644, ZNF652, ZNF66, ZNF675, ZNF680, ZNF707, ZNF730, ZNF766, ZNF800, ZNF81, ZNF827, ZNF841, ZNF880, ZNF90, ZNF91, ZNFX1, ZRANB3, ZSWIM5, ZSWIM6, ZUP1, ZWILCH, ZZEF1
Column: 41467_2023_38747_MOESM4_ESM.xlsx-circRNAs_in_NB_tumor_samples-gene_name
Caption: Total RNA sequencing libraries generated on average 116.3 million raw reads per library and 7**2**  Supplementary Data 2

Genes (1032): ABAT, ABCA12, ABCC1, ABCC2, ABCC5, ABI1, ACAD10, ACBD5, ACBD6, ACP6, ACRBP, ACSL6, ACTA2, ACYP2, ADAM20, ADAM21, ADAM23, ADAMTS1, ADAMTS2, ADAMTS6, ADAT2, ADCY10, ADPRM, AGL, AGO4, AHCYL2, AHNAK, AJUBA, AK9, AKAP3, AKAP6, AKAP9, AKNAD1, ALDH2, ALPK1, ALPK3, AMN1, AMOTL2, ANKDD1B, ANKIB1, ANKLE1, ANKRD24, ANKRD61, ANKZF1, ANXA4, ANXA8, AP1G2, APBA1, APOL2, ARHGAP12, ARHGAP29, ARHGAP30, ARHGAP6, ARMC2, ARMCX3, ARMH1, ARRDC3, ARSG, ART5, ASCC3, ATF7IP2, ATG10, ATG14, ATG16L1, ATG2B, ATG4A, ATL3, ATOSA, ATP10D, ATP11A, ATP6V0A4, ATP8B2, ATXN1, AVPR1A, B3GNT2, B3GNT7, BACH2, BAMBI, BAZ2B, BBC3, BBS1, BBS2, BBS9, BCAS3, BCAS4, BCL2, BCO2, BEND7, BIVM-ERCC5, BMF, BMP5, BNIP2, BOLA1, BPNT2, BRD10, BRI3BP, BTBD8, BTBD9, BTN3A1, BTN3A2, C12orf60, C16orf46, C16orf96, C1D, C1GALT1C1, C1S, C1orf216, C2CD2, C2orf66, C3orf62, C4orf50, C5, C5orf63, C9orf153, C9orf85, CAB39L, CACNB4, CALCOCO1, CALD1, CAMSAP2, CARD8, CARF, CATSPER2, CATSPERG, CBY1, CC2D2A, CCDC126, CCDC13, CCDC144A, CCDC146, CCDC17, CCDC171, CCDC180, CCDC184, CCDC191, CCDC30, CCDC40, CCDC62, CCDC92, CCDC93, CCDC9B, CCNG2, CCPG1, CD59, CD8A, CD99L2, CDC42EP2, CDCP2, CDH1, CDH3, CDK19, CDKL5, CDKN1A, CDON, CDS1, CDYL, CELF6, CFAP251, CFAP43, CFAP61, CFAP70, CFAP96, CFLAR, CGREF1, CHCHD6, CHD3, CHD6, CHMP1B, CHMP3, CHMP4B, CHRM2, CILP, CIMIP2B, CITED2, CLCC1, CLCN1, CLDN4, CLEC18B, CLHC1, CLIP1, CLN8, CLOCK, CLSTN3, CMBL, CMTR2, CMYA5, CNDP1, CNNM2, CNPY4, CNTN5, CNTNAP5, COL3A1, COL6A3, COL6A5, COL6A6, COLQ, COPZ2, COQ10B, COQ8A, COX20, CPAMD8, CPE, CPEB1, CPEB3, CPNE9, CPPED1, CPS1, CRCP, CREB5, CREBRF, CRIPT, CROT, CRY1, CSNK1G1, CSRNP3, CTSL, CUX2, CX3CR1, CXCR4, CYP2U1, DAAM1, DAB1, DAZAP2, DCAF4, DCAF8, DCAKD, DCUN1D3, DDX4, DENND4A, DFFA, DGAT2, DGLUCY, DHH, DICER1, DIPK1A, DIS3L2, DLGAP2, DLX2, DMGDH, DNAAF11, DNAH1, DNAH10, DNAH5, DNAH6, DNAI4, DNAJB9, DNAJC28, DNAL1, DNASE1, DOC2A, DOCK4, DOK2, DPP3, DQX1, DRAM1, DRC11L, DRC9, DRICH1, DSE, DUSP10, DUSP3, DUSP4, DUSP8, EDA2R, EFHB, EFHC1, EFR3A, EGF, EGFL8, EGFR, EGR3, EHD3, ELF1, ELK3, EMILIN2, EN1, EPCAM, EPHA2, EPHB4, ERAP1, ERC2, ERCC5, ERMAP, ETS2, EXD2, EXOC4, EXOC6B, EYA4, EZH1, F2R, F8, FAAH, FAM117B, FAM13C, FAM151B, FAM161B, FAM170A, FAM184B, FAM227A, FAM228A, FAM3C, FANK1, FAS, FAT4, FAXDC2, FBXL2, FBXL20, FBXO25, FBXO32, FBXO36, FBXO9, FBXW10, FBXW10B, FCGBP, FERMT2, FHAD1, FHIP2A, FHIT, FIG4, FITM1, FMN1, FN1, FNDC3A, FNDC3B, FNDC7, FOCAD, FOSL1, FOSL2, FOXC1, FOXL2NB, FOXO3, FRAS1, FRAT1, FRAT2, FRMD5, FRMPD2, FYCO1, FZD4, GABPB2, GAD1, GADD45A, GAGE1, GALK2, GALNT3, GALNT6, GAN, GARIN1A, GBE1, GCNA, GFI1, GFY, GINM1, GNA14, GNG7, GNMT, GNPDA1, GOLGA8B, GOLGB1, GOLIM4, GOLM1, GP6, GPAM, GPATCH1, GPBP1L1, GPC3, GPHN, GPM6A, GRIP2, GSDMB, GSG1L, GSK3B, GSTO2, GTF2IRD2, GTF2IRD2B, GUCA1B, H6PD, HACL1, HBP1, HDAC8, HEATR5B, HECW1, HERC3, HERC4, HERC5, HES7, HHAT, HIPK3, HIVEP2, HLF, HMBOX1, HMGN5, HOXC6, HSBP1L1, HSD17B1, HSD17B4, HSD17B6, HSF5, ID2, ID3, ID4, IER5L, IFT38, IFT54, IFT74, IGF2R, IGFBP3, IGSF9B, IKZF5, IMMP2L, IMPG2, ING4, INPP5D, IP6K2, IQCN, IRAK2, IRF2, IRGQ, ISCU, ISG20, ISLR2, ITFG1, ITGA2, ITGA6, ITGAV, ITGB5, ITGB8, ITM2B, ITSN2, JADE2, JADE3, JAK1, JMJD1C, JMJD6, KANK3, KBTBD6, KBTBD8, KCNJ14, KCNMA1, KCTD12, KCTD14, KCTD16, KCTD7, KDM3A, KDM4C, KDM5B, KDM6B, KIF26B, KIF3A, KIFAP3, KLC4, KLF3, KLF9, KLHDC1, KLHL24, KLHL3, KLHL32, KLKB1, KLRG1, KPNA5, KRCC1, L3HYPDH, L3MBTL1, LAMC1, LAPTM4A, LATS2, LBH, LENG8, LEPR, LEPROT, LHPP, LIF, LIMA1, LIPA, LMBR1L, LMLN, LMNA, LMO4, LPCAT2, LPP, LPXN, LRGUK, LRP1B, LRP2BP, LRRC37A3, LRRC56, LRRC74B, LRRD1, LRRIQ1, LRRIQ3, LRRN4, LRTM3, LSM14B, LSMEM1, LTC4S, LUM, LYST, MACROD2, MAFB, MAFF, MAN1A2, MAN2B2, MANBA, MAOA, MAP3K1, MAP3K20, MAP4K5, MAP9, MAPK10, MAPK15, MAPK8, MAPKBP1, MARK1, MBD5, MBLAC2, MBNL2, MCF2, MCPH1, MDM2, MDM4, MED23, MED31, MEF2B, MEIS3, MEST, METAP1D, METTL8, METTL9, MFGE8, MFSD11, MFSD6, MGAT4A, MGST3, MIA2, MID1, MIGA1, MINAR1, MINDY1, MINK1, MKRN1, MLH3, MLLT6, MMP19, MMP2, MMP21, MMP24, MMP24OS, MOAP1, MOB3C, MOBP, MOCS2, MOK, MORN4, MR1, MROH7, MRPS33, MST1, MST1R, MTURN, MUC19, MXD1, MXI1, MYCN, MYLK2, MYO18B, MYOM1, MZF1, N4BP2L1, NADSYN1, NAIP, NBDY, NBPF11, NBPF12, NBPF20, NBPF9, NCAM2, NCOA2, NCOA3, NCR3LG1, NDEL1, NEB, NECTIN4, NEDD4L, NEDD9, NEGR1, NEK10, NFAT5, NFIX, NHSL2, NIBAN3, NIPAL1, NIPAL3, NIPSNAP3B, NIT2, NMNAT1, NMNAT2, NOA1, NOG, NOL4, NOL4L, NOPCHAP1, NOS1AP, NOXRED1, NPC1L1, NPIPB11, NPIPB12, NPIPB6, NPIPB7, NPIPB9, NPL, NPR3, NR4A2, NR4A3, NSA2, NTN5, NTPCR, NUDT3, NUDT9, OCM, OLFM3, OR11L1, OR13C2, OR13C5, OR13C9, OR14A16, OR7D2, OSBPL10, OSBPL1A, OSER1, OSGEP, OTUD4, OTUD6B, OVGP1, P3H2, P4HTM, PACC1, PACRGL, PAFAH2, PALMD, PAN3, PAPPA, PARD6B, PARM1, PARP4, PARVB, PBXIP1, PCDH11X, PCDH7, PCDHB11, PCDHB13, PCMTD1, PCNX2, PDCD4, PDE10A, PDK1, PDSS2, PDZK1, PDZRN3, PEDS1, PFKFB2, PHLDA3, PIK3CA, PIK3IP1, PIWIL2, PLA2G12A, PLA2G4C, PLAC8L1, PLCD4, PLEKHB1, PLEKHB2, PLEKHG1, PLEKHM3, PLGLB2, PLK2, PLPP5, PLPPR1, PNLDC1, PNPLA7, PNPO, PNRC1, POLR3E, PPARA, PPFIBP1, PPIL6, PPM1D, PPP1R12B, PPP1R15A, PPP1R21, PPP2R2B, PPP3CC, PRDM2, PREPL, PRKAA1, PRKAG2, PRKG1, PRKN, PRKX, PRMT2, PRRX1, PSD2, PSPN, PTCHD4, PTGDR2, PTK2B, PXDN, PYROXD2, QRICH2, QRSL1, QSOX1, RAB11FIP2, RAB22A, RAB3C, RAB40A, RAB40AL, RABGEF1, RAD50, RAI2, RALYL, RAP2B, RASGRF2, RASGRP3, RASSF2, RBKS, RBM19, RBM3, RBM33, RBM44, RBM7, RBMS2, RC3H1, RECK, REEP5, RELN, REP15, RETREG3, REV3L, REXO2, RFFL, RGS5, RHBDF1, RHBG, RHOBTB1, RIC1, RIGI, RIMBP2, RIN2, RIT1, RMDN2, RNF103-CHMP3, RNF170, RNPC3, RPS27L, RPS6KL1, RRAGC, RRM2B, RSPH1, RSRP1, RUFY1, RUFY2, RUNDC1, S1PR2, SACK1A, SAMD12, SAMD5, SAMD9L, SAR1B, SARAF, SAXO4, SBF2, SCART1, SCN2A, SCN9A, SCRG1, SCRT1, SCRT2, SDCBP, SDCCAG8, SEC31B, SELENOF, SELENOT, SEMA3A, SEMA3D, SEMA3E, SEMA5A, SEMA6A, SENP8, SERINC3, SERPINF2, SESN1, SETDB2, SGK2, SH3BP5, SHC3, SHROOM3, SLA2, SLC12A4, SLC15A2, SLC17A5, SLC17A8, SLC1A3, SLC20A2, SLC22A1, SLC25A26, SLC25A30, SLC25A42, SLC25A53, SLC29A3, SLC2A11, SLC35A3, SLC37A3, SLC40A1, SLC43A2, SLC44A5, SLC4A8, SLC67A2, SLC6A6, SLC7A9, SLC8A3, SLC9A9, SLCO5A1, SLITRK6, SMAD9, SMAP1, SMARCD3, SMIM14, SMIM17, SMPDL3A, SMYD4, SNAI2, SNX1, SNX16, SNX2, SNX24, SNX32, SOX30, SOX5, SP140, SP140L, SP6, SPACA6, SPATA2, SPATA6L, SPINT2, SPMAP1, SPOCK2, SPOPL, SPRY2, SPTBN1, SQOR, SRGAP3, SRPK2, ST3GAL1, ST3GAL3, ST8SIA4, STAC3, STC2, STEAP3, STK17A, STK38, STKLD1, STMN4, STMND1, STOX2, STRC, STX12, STX17, STX6, STXBP4, SUMF1, SVEP1, SWT1, SYCP2L, SYNJ1, SYNRG, SYT11, SYTL2, SYTL3, TAF7L, TANK, TAS2R3, TBC1D15, TBC1D26, TBC1D32, TBC1D9, TBCEL, TBPL2, TBX19, TBX2, TBX20, TBX3, TCEANC2, TCP11L2, TCTN1, TECPR2, TEKT3, TESK2, TET2, TEX9, TGIF1, THNSL1, TINCR, TLR6, TMED6, TMEM108, TMEM151B, TMEM176B, TMEM192, TMEM232, TMEM267, TMEM67, TMEM80, TMEM86A, TMEM91, TMF1, TMOD1, TMT1A, TNFRSF10B, TNN, TP53INP1, TPST1, TPST2, TRAPPC6A, TRIM44, TRIM5, TRIM66, TRIM68, TRIM73, TRIM74, TRUB2, TSGA10, TSHZ2, TSPAN10, TSPAN11, TSPYL2, TTBK1, TTC13, TTC14, TTC38, TTC9, TTLL9, TULP4, TWF1, TXK, UBA7, UBAP1L, UBE2H, UBXN2A, UCP3, UHMK1, ULK4, UNC5C, UPF3A, USP4, USP40, USP50, UST, VAMP8, VHLL, VIP, VIPAS39, VIPR2, VMA12, VPS39, VPS41, VSIG10, VWA8, WDFY2, WDR17, WDR59, XKR9, YPEL2, YPEL5, ZBBX, ZBTB34, ZBTB38, ZC2HC1A, ZC3H12D, ZC4H2, ZCCHC7, ZDHHC23, ZER1, ZFP2, ZFP3, ZFP62, ZFP90, ZFYVE27, ZKSCAN1, ZKSCAN5, ZMAT1, ZMAT3, ZNF10, ZNF175, ZNF202, ZNF226, ZNF25, ZNF251, ZNF253, ZNF264, ZNF3, ZNF383, ZNF394, ZNF397, ZNF419, ZNF431, ZNF449, ZNF487, ZNF516, ZNF528, ZNF571, ZNF599, ZNF605, ZNF610, ZNF627, ZNF688, ZNF750, ZNF75A, ZNF76, ZNF763, ZNF766, ZNF774, ZNF776, ZNF785, ZNF791, ZNF839, ZNF844, ZNF846, ZNF860, ZNF875, ZNF880, ZNF91, ZRANB3, ZSCAN20, ZSCAN30
Column: 41467_2023_38747_MOESM7_ESM.xlsx-Genes_up-gene_name
Caption: as not regulated by DHX9 in HEK293 cells33 were unaffected by DHX9 knockdown in IMR-**5**  Supplementary Data 5

Paper: PMC10319804 (part 1 of 6)
